Paper: PMC12855018
Source: Rummagene, which extracts columns of genes from supplementary tables. Genes are given as human symbols even where the study used another organism, and not in the table's order.

Column: 42255_2025_1434_MOESM16_ESM.xlsx-8a-Liver_mRNA_levels_2-ΔCt_values
Genes (5): GNMT, GPX3, GSTA4, NNMT, SAT1

Column: 42255_2025_1434_MOESM16_ESM.xlsx-8b-Muscle_mRNA_levels_2-ΔCt_values
Genes (7): GNMT, GPX3, GSTA4, KMT2A, KMT2B, NNMT, SAT1
